Paper: PMC12276197 (part 1 of 2)
Gene lists read by software from the paper's tables and supplementary files (Rummagene). Names were converted to human gene symbols, whatever the organism studied; row order is not kept.

Column: 18_2025_5784_MOESM1_ESM.xlsx-Sup_Table_4-Unnamed_3
Genes (87): ACAP1, ACP5, ADH6, ANGPTL4, ANTXR2, ANXA9, AR, ATP1B3, BCO2, BGN, BHLHE22, BMP8A, CD226, CD53, CD9, CD99, CHST11, CILP2, CLIC1, COL5A2, COL6A2, CORO1A, COX6A1, CRYAB, CSRP1, CTSK, CTSV, CYBA, DDR2, DRAM1, ECRG4, EEF1A1, EFEMP2, ELMO1, FABP1, FAM162B, FTHL17, GGTLC1, GMDS, GOLGA7B, GRAP2, HAS2, HSPB1, HTRA1, IKZF1, IRF9, KATNA1, KCTD12, LGALS2, LOXL2, LYG1, MAFB, MAMDC4, MBNL1, MFAP5, MGP, MMP23B, MMP9, MOXD1, MYBPC1, MYBPC2, NCF1, OPN1SW, P2RX1, P4HA1, PDLIM4, PI15, PLEKHA2, RAD23B, RIPK1, S100A16, SCIN, SCN1B, SH3GL1, SH3PXD2B, SLC27A1, SP7, SRPX, SRPX2, STAB1, STK38, TAGLN, THBS4, TLR3, UGGT2, VWF, WAS

Column: 18_2025_5784_MOESM1_ESM.xlsx-Sup_Table_4-Unnamed_10
Genes (1782): AADACL4, AANAT, AATF, ABCA4, ABCA7, ABCB11, ABCD3, ABCE1, ABCF1, ABCF2, ABCG1, ABHD3, ABL1, ABLIM3, ABRACL, ABT1, ACACB, ACAN, ACAP1, ACBD3, ACKR5, ACO2, ACOT7, ACOX1, ACP5, ACP6, ACSBG2, ACSF2, ACSS3, ACTA1, ACTC1, ACTN1, ACTN2, ACTN3, ACTR2, ACTR3B, ACVRL1, ADAM8, ADAMTS10, ADAMTS15, ADD3, ADH6, ADPRH, ADRB2, ADSL, AFF4, AFTPH, AGBL5, AGFG1, AGMAT, AGPAT4, AGPAT5, AGR2, AHI1, AIDA, AIFM1, AK1, AK3, AKT1S1, ALAD, ALAS2, ALDH1A2, ALDH1A3, ALDH3B2, ALDH4A1, ALDH6A1, ALDH7A1, ALDOA, ALG12, ALG5, ALKBH1, ALKBH8, ALS2, AMD1, AMPD1, ANGPTL2, ANGPTL5, ANGPTL7, ANKFY1, ANKHD1, ANKRD33B, ANO10, ANO3, ANO5, ANTXR2, ANTXRL, ANXA11, ANXA2, ANXA3, ANXA5, ANXA6, ANXA9, AP1M1, AP1S2, AP3M1, APH1B, API5, APOBEC2, APOO, APRT, AQP1, AQP11, AQP3, AQP6, AQP8, AR, ARCN1, ARF5, ARG2, ARHGAP15, ARHGAP42, ARHGDIG, ARHGEF7, ARID3A, ARID3B, ARID4B, ARL13A, ARL15, ARL8B, ARMC2, ARPC1B, ARPC2, ARPC3, ARPC5, ARPP19, ART1, ASAH1, ASNS, ASPA, ASPN, ATAD1, ATF3, ATG9B, ATL1, ATOH7, ATOSA, ATP10A, ATP1A1, ATP1B1, ATP1B3, ATP2A2, ATP5PF, ATP6AP1, ATP6V0A2, AURKAIP1, B3GNT6, B3GNT8, B3GNT9, B4GALNT1, BACH2, BAG2, BAMBI, BARHL2, BARX2, BCAN, BCAP31, BCAS3, BCCIP, BCL7B, BCO2, BCS1L, BGN, BHLHE22, BIN2, BLCAP, BMAL1, BMPER, BNIP1, BNIP3, BRD2, BRF1, BRICD5, BTBD10, BTK, BZW1, C1D, C1QTNF5, C1QTNF6, C7, C8B, CABP5, CABP7, CACNA1S, CACNA2D1, CACNA2D4, CACNG3, CACYBP, CALB2, CALCOCO2, CALCRL, CALR, CALU, CAMKMT, CAND2, CAP2, CAPN1, CAPN14, CAPN2, CAPN9, CAPNS1, CAPRIN1, CAPZA1, CAPZB, CARS2, CASP9, CASQ2, CAV1, CAV3, CBFB, CBLN1, CBR1, CBX1, CCDC25, CCDC28B, CCDC43, CCNG1, CCT7, CD226, CD34, CD53, CD63, CD7, CD82, CD9, CD93, CD99L2, CDC16, CDC42EP1, CDC42EP3, CDC42SE1, CDC7, CDCA7, CDH13, CDH15, CDH17, CDH3, CDK19, CDK2AP2, CDK6, CDK8, CDKL1, CDV3, CEBPA, CEBPZ, CELF3, CELSR1, CERKL, CERS2, CFD, CFL2, CFLAR, CHCHD1, CHD5, CHMP6, CHPF, CHPT1, CHRND, CHST11, CHSY1, CIAPIN1, CILP, CILP2, CIMAP3, CISD2, CKB, CKM, CKS2, CLASP2, CLDN19, CLDN4, CLDN5, CLIC1, CLIC2, CLIC4, CLPP, CLPX, CLU, CMC2, CMSS1, CMTM3, CMTM6, CNBP, CNDP2, CNKSR2, CNN2, CNN3, CNOT6L, CNP, CNPY1, CNRIP1, CNTNAP2, CNTNAP5, COIL, COL11A2, COL1A1, COL1A2, COL5A1, COL5A2, COL6A2, COL8A2, COLEC12, COLGALT1, COMMD3-BMI1, COMMD9, COPA, COPB1, COPB2, COPE, COPG2, COPS3, COPS4, COPZ2, COQ10B, CORO1A, CORO1C, CORO6, COTL1, COX11, COX16, COX5B, COX6A1, COX6B2, COXFA4, CP, CPLX3, CPLX4, CPOX, CPZ, CRABP2, CRAT, CREBRF, CRELD2, CRK, CRLS1, CROT, CRTAP, CRX, CRY1, CRYAB, CRYBB1, CRYGN, CRYGS, CSAD, CSE1L, CSNK1G2, CSPG4, CSPG5, CSRP1, CTDNEP1, CTDSP2, CTNND2, CTPS1, CTSA, CTSC, CTSH, CTSK, CTSZ, CTU1, CUEDC1, CUEDC2, CWC22, CXCL12, CYB5A, CYB5B, CYB5R3, CYBA, CYFIP1, CYP1A2, CYP24A1, CYP26B1, CYP26C1, CYP27A1, CYP2U1, CYP51A1, CYRIB, DAB1, DAD1, DAO, DAPK3, DBI, DBNL, DBR1, DCAF12, DCAF13, DCN, DCTN5, DCUN1D1, DDOST, DDR2, DDX1, DDX18, DDX19A, DDX20, DDX27, DDX49, DDX5, DDX56, DEF6, DENND2D, DENND4A, DENND5B, DERA, DERL1, DERL2, DES, DGAT1, DGKB, DHCR24, DHCR7, DHFR, DHH, DHRS3, DHX37, DIMT1, DKC1, DKK3, DLL1, DLX2, DMBX1, DNAI7, DNAJB5, DNAJB9, DNAJC1, DNAJC10, DNAJC15, DNAJC2, DNAJC21, DNAJC22, DNAJC25-GNG10, DNM1, DNM2, DNMT3A, DNTTIP2, DOCK10, DOCK4, DOK1, DOK2, DPH2, DPH5, DPP3, DPYSL5, DRAM1, DRG1, DRG2, DSCAM, DSCAML1, DSP, DTL, DUS1L, DUSP11, DUSP4, DUSP5, DYNC1LI2, DYNLL1, DYSF, EAF2, EBNA1BP2, EBPL, ECRG4, EDEM1, EDNRA, EED, EEF1A1, EFEMP2, EFHC2, EFHD2, EFTUD2, EHD1, EHF, EHHADH, EID3, EIF1AX, EIF2S1, EIF2S2, EIF4B, EIF4E, EIF4E2, EIF4EBP2, EIF4EBP3, EIF4G2, EIF4G3, EIF4H, ELAPOR2, ELMO1, ELOVL1, ELOVL3, ELOVL5, ELOVL7, ELP4, EMC3, EMC8, EMP1, EMX1, ENC1, ENDOG, ENO3, ENSA, EPAS1, EPDR1, EPHX2, EPPK1, ERAP2, ERGIC3, ESF1, ESYT1, ESYT3, ETNK2, EVA1B, EVPLL, EXOC3L4, EXOSC2, EXOSC6, EXOSC8, EXOSC9, EZH2, F13A1, FA2H, FABP1, FAM110B, FAM162B, FAM20B, FAM217B, FAM3C, FAM53B, FANCI, FAR1, FARSA, FASTKD2, FAT2, FAXDC2, FBL, FBLN2, FBLN5, FBP2, FBXL16, FBXL20, FBXO15, FBXO32, FDPS, FER1L6, FERMT2, FEZF1, FEZF2, FGR, FHL1, FHL3, FIBIN, FKBP10, FKBP14, FKBP15, FKBP4, FKBP6, FKBP7, FKBP9, FLOT1, FMN1, FN1, FNBP1L, FNDC3B, FNTA, FOXF1, FOXF2, FOXG1, FOXK1, FOXP2, FOXRED1, FRA10AC1, FREM1, FREM3, FRY, FRZB, FSTL1, FSTL5, FTHL17, FUBP3, FUNDC2, FUT5, FXN, FXR2, FZD10, FZD2, G3BP1, G6PC1, GABRA3, GABRR2, GALNT12, GAPDH, GAR1, GAS2L3, GBGT1, GBX2, GCAT, GCH1, GCM2, GDAP1, GDAP2, GDF10, GDI2, GDNF, GDPD3, GEM, GEMIN4, GEMIN5, GEMIN8, GFPT1, GFUS, GGPS1, GGTLC1, GH2, GHDC, GID8, GJA1, GJB1, GK5, GLIPR2, GLO1, GLRA2, GLRX3, GLT8D1, GLTPD2, GLUD1, GMDS, GMFB, GMPPB, GMPR2, GMPS, GNA13, GNAQ, GNB3, GNG12, GNG5, GNG7, GNG8, GNGT2, GNL3, GNL3L, GNMT, GNRHR, GOLGA7B, GOLIM4, GOLT1B, GORASP2, GOT1, GOT2, GPAT2, GPC1, GPD1, GPD1L, GPI, GPR137B, GPR151, GPR63, GPRC5C, GPT, GPT2, GPX7, GRAMD1A, GRHL3, GRHPR, GRIK1, GRIN1, GRK1, GRM6, GRN, GRPEL1, GRWD1, GSN, GSTM1, GSTO1, GTF2H5, GTF3C6, GTPBP1, GUF1, GXYLT2, GYS1, H1-6, HAAO, HADHA, HARBI1, HAS2, HBP1, HCN4, HEATR3, HELLS, HES2, HHATL, HIBADH, HIBCH, HIC1, HIF3A, HLX, HM13, HMBS, HMCN1, HMGA2, HMGCS1, HMOX2, HMX1, HNRNPA3, HNRNPU, HOXA9, HPD, HPRT1, HRAS, HSD17B10, HSD17B12, HSD17B14, HSP90B1, HSPA14, HSPA5, HSPA9, HSPB1, HSPB6, HSPB8, HSPE1, HTRA1, HYI, HYOU1, HYPK, IDI1, IER3IP1, IFI35, IFI44, IFITM5, IFRD2, IFT88, IGF1R, IGFBP1, IGFBP2, IGFBP3, IGFBP5, IGSF21, IL10RB, IL13RA2, IL2RB, ILK, IMMT, IMP3, IMP4, IMPDH2, ING5, INPP5D, INSIG1, INSM1, INSR, INTS1, INTS6, IPO4, IPO5, IPO9, IPPK, IQGAP1, IQSEC3, IRF1, IRF7, IRF9, IRX1, IRX4, ISL1, ISL2, ISOC2, ITGA1, ITGA10, ITGA4, ITGA5, ITGB1, ITGB1BP2, ITGB2, ITIH5, ITIH6, ITK, ITPKB, ITPR2, ITPR3, ITPRIP, JAGN1, JARID2, JOSD2, JPH1, JPH2, KAT2B, KAZALD1, KCND3, KCNJ1, KCNJ14, KCNN1, KCNT1, KCTD12, KDELR2, KDM4C, KDM8, KDR, KHSRP, KIF19, KIF1C, KIF7, KLF9, KLHDC9, KLHL31, KLHL40, KLHL41, KNOP1, KPNA3, KRI1, LAMA2, LAMB1, LAMP2, LARP7, LCP1, LCP2, LDB3, LDHA, LGALS16, LGALS2, LHX2, LIPG, LMAN1, LMAN2L, LMBRD1, LMF2, LONRF1, LOXL2, LOXL3, LPAR1, LPCAT1, LPIN1, LRIT1, LRPAP1, LRRC17, LRRC23, LRRC58, LRRC71, LRRC8E, LRWD1, LSM1, LSM12, LSS, LTC4S, LUM, LYG1, LYRM9, LYVE1, LYZL2, LZIC, M6PR, MAFF, MAFK, MAG, MAGOHB, MAGT1, MAMDC4, MAN2A1, MAN2B2, MANEA, MANF, MAOB, MAP1B, MAP1LC3A, MAP3K11, MAP7D3, MAPK13, MAPK9, MAPKAPK2, MARVELD1, MASTL, MAT2A, MATN4, MAVS, MBLAC2, MBNL1, MBOAT2, MBOAT7, MBP, MCAM, MCM2, MCM4, MCM5, MCM6, MCMBP, MCOLN1, MCTP2, MCTS2, MCU, MDH2, ME3, MED7, MEF2C, MEF2D, METTL14, METTL2B, METTL3, MFAP5, MFSD6, MGAT5, MGP, MGST2, MID1IP1, MIPEP, MLEC, MMD2, MMP14, MMP23B, MMP9, MNAT1, MNS1, MOB1B, MOCS1, MOGS, MORC4, MOV10, MOXD1, MPDU1, MPHOSPH10, MPV17L2, MPZ, MRC1, MRC2, MRE11, MRPL14, MRPL19, MRPL24, MRPL28, MRPL34, MRPL36, MRPL40, MRPL43, MRPL46, MRPL54, MRPS15, MRPS18A, MRPS18B, MRPS23, MRPS24, MRPS31, MRPS33, MRTO4, MS4A1, MSH2, MSH6, MSMO1, MSN, MTCH2, MTHFR, MTPN, MVP, MYADM, MYBBP1A, MYBPC1, MYBPC2, MYBPH, MYC, MYEF2, MYH11, MYH9, MYL1, MYL10, MYL11, MYL9, MYO18A, MYO1F, MYOD1, MYOM1, MYOZ1, MYOZ2, MYRF, NAA15, NAA50, NABP1, NACA, NADK, NADSYN1, NAF1, NANP, NAT10, NAV3, NCCRP1, NCF2, NCOA4, NDRG4, NDUFAF1, NDUFS8, NEDD8, NEFL, NEU3, NEUROD4, NFE2L1, NFIL3, NFIX, NFKBIE, NID1, NIP7, NKD2, NKX2-2, NLE1, NMB, NMD3, NMT1, NOAZFP, NOB1, NOC4L, NOD1, NOG, NOL11, NOL6, NOL8, NOM1, NONO, NOP56, NOP58, NPB, NPM1, NR4A2, NRAS, NSDHL, NSF, NSUN4, NSUN5, NT5C1B-RDH14, NT5E, NTMT1, NUCB2, NUDT2, NUP43, NUP50, NUS1, NUTF2, NXNL2, NYX, OCM, OGFR, OLFML2A, OLFML3, OMD, OMP, ONECUT1, OPN1SW, OPN3, OPN4, OPRK1, ORAI2, ORC3, ORC5, OSR1, OSTC, OTP, OTUD4, P2RX1, P4HA1, P4HA2, P4HB, PA2G4, PACS2, PADI2, PAG1, PAK1IP1, PAK2, PALLD, PAM16, PANK4, PANX1, PANX3, PAPSS2, PAQR5, PAQR6, PAQR7, PARK7, PARP1, PARP14, PARP3, PARVA, PASD1, PAX1, PAX6, PAX9, PBX3, PCCA, PCDH10, PCDH15, PCDH17, PCDH7, PCDH9, PCOLCE2, PCYOX1, PDC, PDCD11, PDCD2, PDCD4, PDCD5, PDCD6, PDGFA, PDGFRB, PDGFRL, PDHA1, PDIA2, PDIA4, PDIA5, PDLIM1, PDLIM3, PDLIM4, PDLIM7, PDSS1, PDSS2, PDXDC1, PDXK, PDZRN3, PEF1, PER2, PERP, PES1, PEX16, PFDN2, PFDN5, PFKM, PFN2, PGAM2, PGK1, PGM2, PGM3, PGM5, PGPEP1L, PGRMC1, PGRMC2, PHB1, PHEX, PHF13, PHLDA3, PHPT1, PI15, PIEZO1, PIGK, PIK3CD, PIK3CG, PIK3IP1, PIK3R5, PIN4, PINX1, PIP4K2A, PIP5K1B, PITPNA, PITPNB, PITRM1, PKD2, PKM, PLA1A, PLA2G15, PLAT, PLBD1, PLEKHA2, PLEKHA8, PLEKHS1, PLOD1, PLOD2, PLP1, PLP2, PLRG1, PLS3, PLSCR3, PLTP, PM20D1, PMM2, PMPCA, PNPLA3, PNPLA7, PODN, PODXL, POF1B, POFUT1, POFUT2, POGLUT1, POLD1, POLDIP2, POLR1A, POLR1C, POLR1F, POLR1H, POLR2G, POLR3K, POP4, POSTN, POU2F3, POU4F1, POU5F2, PPAN-P2RY11, PPDPF, PPID, PPIE, PPM1G, PPM1K, PPP1R9A, PPP2R2D, PPP4C, PPP5C, PPTC7, PPWD1, PRDM13, PRDM14, PRDM5, PRDX1, PRDX4, PRDX5, PRELP, PRKAB1, PRKACG, PRKAR2A, PRKCI, PRKCSH, PRKRA, PRMT1, PRMT5, PRMT6, PROK2, PROM1, PROX2, PRPH, PRPH2, PRPS1L1, PRRC1, PRRX1, PRSS35, PSAPL1, PSMA3, PSMA4, PSMA6, PSMB10, PSMB3, PSMB5, PSMB9, PSMC3, PSMC6, PSMD10, PSMD11, PSMD12, PSMD7, PSME1, PSME2, PSME3, PTGES3L, PTK7, PTPN11, PTPN2, PTPRB, PTPRD, PTPRJ, PTPRN, PTRH1, PTRH2, PUF60, PURB, PURG, PUS7L, PVALB, PWP2, PXMP2, PYGB, PYGM, PYGO1, QTMAN, R3HDM2, RAB25, RAB27A, RAB34, RAB44, RAB8A, RAB8B, RAC2, RAD23B, RAG1, RAG2, RALGPS1, RAMP2, RANGAP1, RAP1B, RAPGEF4, RARG, RASGEF1B, RASL12, RB1, RBBP7, RBM24, RBM34, RBM46, RBMX2, RBPJL, RCAN1, RCC1, RCOR1, REG1A, RELB, RERE, RETSAT, REXO2, RFK, RFX1, RFXANK, RGS5, RHBDL2, RHBG, RHCG, RHOF, RHOG, RHOQ, RHOV, RILPL2, RIN1, RIOK2, RIPK1, RNF115, RNF121, RNF13, RNPEP, ROCK2, RPA1, RPEL1, RPF2, RPIA, RPL13A, RPL7L1, RPP14, RPP40, RPS24, RPS6KA1, RRAS, RRAS2, RRBP1, RREB1, RRP1, RRP12, RRP9, RRS1, RSU1, RTCB, RTN2, RTN4, RUNX3, RUVBL1, RWDD1, RYR1, S100A12, S100A13, S100A16, S100B, S1PR2, SAMM50, SAMSN1, SAP18, SAP30BP, SARS2, SAT2, SBDS, SC5D, SCAMP4, SCARA3, SCD, SCIN, SCN1B, SCN3B, SCPEP1, SDC2, SDCBP2, SDF2, SDHD, SDR16C5, SDR42E1, SEC11A, SEC13, SEC22B, SEC23A, SEC24D, SEC31A, SEC61A1, SEC61B, SEC63, SELENBP1, SEMA3C, SEPHS1, SEPTIN14, SEPTIN5, SEPTIN9, SERHL2, SERP1, SERPINB1, SERPINB8, SERPINF1, SERPINH1, SESN1, SFRP1, SFRP2, SFRP5, SFT2D1, SGCD, SGSH, SH3BGR, SH3GL1, SH3PXD2B, SHMT1, SIAH1, SIGMAR1, SIRT3, SIX3, SIX6, SKAP1, SLAIN1, SLC11A2, SLC12A2, SLC14A1, SLC17A9, SLC1A6, SLC20A1, SLC24A1, SLC25A11, SLC25A16, SLC25A20, SLC25A21, SLC25A25, SLC25A3, SLC25A32, SLC25A37, SLC25A38, SLC25A4, SLC25A43, SLC25A44, SLC25A6, SLC26A1, SLC27A5, SLC2A1, SLC2A10, SLC2A7, SLC30A7, SLC31A1, SLC35A1, SLC35B3, SLC35B4, SLC35D1, SLC35E3, SLC37A1, SLC39A13, SLC43A1, SLC43A2, SLC4A1, SLC6A1, SLC6A6, SLC6A9, SLC75A1, SLC7A10, SLC7A8, SLC9A5, SLCO2B1, SLIT1, SMAGP, SMARCD2, SMC6, SMG7, SMIM12, SMPD3, SMPD4, SMYD1, SMYD5, SNAI1, SNAP25, SNRNP40, SNRPB2, SNX18, SNX19, SNX5, SNX9, SOD1, SOD2, SOX3, SP7, SPCS2, SPHKAP, SPI1, SPIB, SPINT4, SPON2, SPOPL, SPR, SPTB, SPTLC2, SPTLC3, SRA1, SRD5A1, SREBF1, SRF, SRGN, SRI, SRL, SRM, SRP19, SRP68, SRP9, SRPX, SRPX2, SSB, SSH2, SSPN, SSR2, SSR4, SSRP1, ST6GALNAC1, STAB1, STAMBP, STARD8, STAT4, STC2, STIM1, STIP1, STK17B, STK3, STK38, STOML2, STRAP, STT3B, STX4, STX5, STXBP6, SUB1, SUCLG2, SULT1A3, SULT1C4, SULT6B1, SUMO3, SUPV3L1, SURF4, SURF6, SUZ12, SVIL, SVOPL, SWAP70, SYF2, SYK, SYNCRIP, SYNJ2BP, SYNPO2L, SYPL2, SYT1, SYT10, SYT9, SZRD1, TAAR5, TACR3, TAGLN, TALDO1, TAMALIN, TANGO2, TANK, TAP1, TARDBP, TAT, TAX1BP3, TBC1D1, TBCEL, TBR1, TBX15, TBX2, TCF7, TCP11L2, TECPR1, TECR, TES, TESK2, TFDP1, TFEB, TFPI, TFRC, TGFA, TGFB2, TGFB3, TGFBI, TGM2, TGS1, TH, THAP4, THBS2, THBS4, THOC6, THOC7, THTPA, THY1, TIA1, TIE1, TIMM13, TIMM17A, TIMM50, TIMM8A, TIMM9, TIMMDC1, TIMP2, TIPE3, TIPIN, TLCD1, TLK1, TLN1, TLR3, TM4SF5, TM7SF2, TMED1, TMED2, TMED3, TMED5, TMED9, TMEM120B, TMEM134, TMEM175, TMEM183A, TMEM205, TMEM214, TMEM237, TMEM242, TMEM38A, TMEM41A, TMEM41B, TMEM70, TMEM86A, TMEM8B, TMOD1, TMOD3, TMOD4, TMT1A, TMX1, TNC, TNFRSF1A, TNFRSF21, TNMD, TNNC2, TNNI2, TNNT2, TNNT3, TOB1, TOMM40, TOMM70, TOP1, TOR1AIP2, TOX, TP53, TP53INP1, TP53RK, TPBG, TPI1, TPM1, TPM3, TPM4, TPSG1, TPTE2, TRABD, TRAF6, TRAM1, TRAM2, TRDMT1, TRDN, TRHR, TRIM55, TRIM71, TRIT1, TRMT2A, TRMT6, TRNAU1AP, TRPM3, TRPV2, TRPV6, TRUB1, TSFM, TSGA10, TSN, TSPAN12, TSPAN14, TSPAN3, TSPAN9, TSPO2, TSPYL4, TSR1, TTC22, TTC31, TTC36, TTC4, TTF1, TTYH2, TUBA4A, TUBB1, TUFM, TULP2, TXNDC12, TXNDC17, TXNDC5, TXNL4A, TYK2, TYMS, UAP1L1, UBA5, UBA7, UBALD2, UBE2L3, UBE2NL, UBR5, UBTD1, UCHL1, UCHL3, UCMA, UFC1, UGDH, UGGT1, UGGT2, UGP2, UGT2B10, ULK1, UMPS, UNC45B, UNG, UPB1, UPK1A, UPP1, UQCRC2, UROD, USP1, USP10, USP14, USP16, USP37, UTP15, UTP3, VAMP5, VAPA, VASN, VAT1, VAV3, VAX1, VAX2, VBP1, VCP, VDR, VEGFA, VEGFC, VKORC1L1, VMP1, VPS25, VPS29, VSX1, VWF, WAS, WDFY4, WDR12, WDR18, WDR3, WDR36, WDR43, WDR45, WDR47, WDR55, WFDC1, WLS, WNT5B, XBP1, XPNPEP1, XPNPEP2, XPOT, YIF1A, YIPF5, YKT6, YPEL1, YPEL3, ZBTB20, ZBTB37, ZBTB4, ZC3H15, ZC3HC1, ZDHHC4, ZDHHC5, ZDHHC6, ZFHX2, ZHX3, ZMPSTE24, ZMYND19, ZNF106, ZNF185, ZNF202, ZNF346, ZNF395, ZNF512B, ZNF593, ZNF704, ZRANB2, ZYG11B

Column: 18_2025_5784_MOESM1_ESM.xlsx-Sup_Table_5-Unnamed_3
Genes (723): AADACL4, AATF, ABCD3, ABCE1, ABCF1, ABCF2, ABHD3, ABRACL, ACAN, ACBD3, ACOT7, ACP6, ACTN1, ACTR2, ADD3, ADPRH, ADSL, AGFG1, AGPAT4, AGPAT5, AGR2, AIDA, AIFM1, AK3, ALAD, ALDH4A1, ALG12, ALG5, ALKBH1, ALKBH8, AMD1, ANXA2, ANXA5, ANXA9, AP1M1, AP1S2, AP3M1, APH1B, API5, APOO, ARCN1, ARF5, ARID4B, ARPC3, ARPC5, ARPP19, ASNS, ASPN, ATAD1, ATP10A, ATP2A2, ATP6V0A2, AURKAIP1, B3GNT6, B3GNT9, BAG2, BAMBI, BARX2, BCCIP, BCS1L, BGN, BIN2, BNIP1, BRF1, BZW1, C1D, CALU, CAMKMT, CAPN1, CAPN9, CAPNS1, CAPRIN1, CAPZA1, CBR1, CBX1, CCDC25, CCDC43, CCT7, CDC16, CDC42EP1, CDC42SE1, CDCA7, CDH15, CDK2AP2, CDK8, CDV3, CEBPA, CEBPZ, CERS2, CFD, CHCHD1, CISD2, CKS2, CLIC4, CLPP, CMC2, CMSS1, CMTM6, CNBP, CNDP2, CNN2, CNN3, CNPY1, COIL, COLEC12, COPA, COPB1, COPB2, COPE, COPG2, COPS4, COQ10B, COX11, COX16, COX6B2, CPOX, CPZ, CRELD2, CRK, CRLS1, CRTAP, CSAD, CSE1L, CSRP1, CTDNEP1, CTPS1, CTSA, CXCL12, CYB5B, CYFIP1, CYP51A1, DAD1, DAPK3, DCAF13, DDOST, DDX1, DDX18, DDX19A, DDX27, DDX5, DDX56, DEF6, DENND2D, DERL2, DHCR24, DHRS3, DKC1, DNAJB9, DNAJC1, DNAJC10, DNAJC2, DNAJC21, DNAJC25-GNG10, DNM2, DNTTIP2, DRG1, DRG2, DSP, DTL, DUS1L, DUSP11, DYNC1LI2, EAF2, EBNA1BP2, EBPL, EED, EFHD2, EFTUD2, EHD1, EID3, EIF1AX, EIF2S1, EIF2S2, EIF4B, EIF4E, EIF4E2, EIF4G2, EIF4H, ELMO1, ELOVL7, EMC3, EMC8, ENDOG, EPAS1, EPPK1, ERGIC3, ESF1, ESYT1, ETNK2, EVPLL, EXOSC2, EXOSC6, EXOSC9, EZH2, FAM3C, FAR1, FARSA, FASTKD2, FBL, FBLN2, FDPS, FER1L6, FIBIN, FKBP10, FKBP14, FKBP4, FKBP7, FKBP9, FMN1, FNBP1L, FNTA, FOXRED1, FRZB, FUNDC2, FXN, FZD2, G3BP1, GALNT12, GBGT1, GCAT, GCH1, GDAP2, GDPD3, GEMIN5, GEMIN8, GFPT1, GGPS1, GK5, GLRX3, GLT8D1, GMFB, GMPPB, GMPR2, GMPS, GNAQ, GNG5, GNL3, GNL3L, GOLIM4, GOLT1B, GORASP2, GPD1L, GPT2, GPX7, GRHPR, GRPEL1, GRWD1, GSN, GTF2H5, GTF3C6, GTPBP1, HADHA, HAS2, HEATR3, HELLS, HIBADH, HM13, HMBS, HMGCS1, HNRNPA3, HNRNPU, HPRT1, HSD17B10, HSD17B12, HSP90B1, HSPA14, HSPA5, HSPA9, HSPE1, HYOU1, HYPK, IDI1, IFRD2, IGFBP3, IMMT, IMP3, IMP4, IMPDH2, INSIG1, INTS6, IPO4, IPO5, IPO9, IPPK, IQGAP1, ISOC2, ITGA4, JAGN1, KCNJ1, KDELR2, KDM8, KHSRP, KIF1C, KIF7, KLHDC9, KPNA3, KRI1, LARP7, LGALS16, LIPG, LMAN1, LMF2, LOXL3, LPCAT1, LRRC17, LSM1, LSM12, LSS, LYRM9, M6PR, MAGOHB, MAN2A1, MAN2B2, MANEA, MANF, MAP3K11, MARVELD1, MAT2A, MBP, MCM2, MCM4, MCM5, MCM6, MCMBP, MCTS2, MCU, METTL14, METTL2B, METTL3, MID1IP1, MLEC, MNAT1, MOGS, MOXD1, MPDU1, MPHOSPH10, MPV17L2, MRE11, MRPL19, MRPL24, MRPL28, MRPL36, MRPL40, MRPL46, MRPS15, MRPS18A, MRPS18B, MRPS23, MRPS31, MRPS33, MRTO4, MS4A1, MSH2, MSH6, MSMO1, MSN, MTCH2, MTHFR, MYBBP1A, MYH9, MYO18A, NAA15, NAA50, NABP1, NAF1, NANP, NAT10, NDUFAF1, NEDD8, NEU3, NFE2L1, NIP7, NLE1, NMD3, NOAZFP, NOC4L, NOD1, NOL11, NOL6, NOL8, NOM1, NONO, NOP56, NOP58, NPM1, NRAS, NSDHL, NTMT1, NUCB2, NUDT2, NUP43, NUP50, NUS1, NUTF2, OLFML3, ORC3, ORC5, OSR1, OSTC, P4HA2, P4HB, PA2G4, PACS2, PADI2, PAM16, PANK4, PAPSS2, PARK7, PARP1, PARP3, PAX9, PCOLCE2, PCYOX1, PDCD11, PDCD2, PDCD5, PDCD6, PDGFA, PDIA4, PDIA5, PDLIM1, PDSS1, PDSS2, PDXDC1, PDZRN3, PEF1, PERP, PES1, PFDN2, PFDN5, PFKM, PFN2, PGAM2, PGK1, PGM3, PGRMC2, PHB1, PHF13, PIK3CD, PINX1, PIP4K2A, PITPNA, PITPNB, PKD2, PLEKHA8, PLOD2, PLP2, PLRG1, PLS3, PLTP, PMM2, PMPCA, POFUT2, POGLUT1, POLR1A, POLR1C, POLR1F, POLR1H, POLR2G, POP4, POSTN, PPAN-P2RY11, PPIE, PPM1G, PPP2R2D, PPP4C, PPP5C, PPTC7, PPWD1, PRDM5, PRDX1, PRDX4, PRKAB1, PRKAR2A, PRKCI, PRKCSH, PRKRA, PRMT1, PRMT5, PRMT6, PRRC1, PRRX1, PRSS35, PSMA4, PSMB10, PSMC3, PSMC6, PSMD10, PSMD11, PSMD12, PSME3, PTGES3L, PTPN11, PTRH1, PTRH2, PUF60, PURB, PWP2, PYGB, QTMAN, RAB25, RAB34, RAB44, RAB8A, RAB8B, RAC2, RANGAP1, RAP1B, RB1, RBBP7, RCC1, RCOR1, REXO2, RFK, RHOF, RHOQ, RILPL2, RIN1, RIOK2, RNF121, RNPEP, ROCK2, RPA1, RPEL1, RPF2, RPIA, RPL13A, RPL7L1, RPP14, RPP40, RPS24, RPS6KA1, RRBP1, RREB1, RRP1, RRP12, RRP9, RRS1, RSU1, RTN4, RWDD1, S100A12, S100A13, S100B, SAP30BP, SAT2, SBDS, SC5D, SCAMP4, SCPEP1, SDF2, SDHD, SEC11A, SEC13, SEC22B, SEC23A, SEC24D, SEC31A, SEC63, SEPHS1, SEPTIN14, SEPTIN9, SERHL2, SERP1, SERPINH1, SFT2D1, SHMT1, SLC25A16, SLC25A20, SLC25A32, SLC25A37, SLC25A38, SLC25A44, SLC2A1, SLC2A10, SLC2A7, SLC30A7, SLC35B4, SLC35D1, SLC35E3, SLC39A13, SLC43A1, SLC75A1, SMC6, SMYD5, SNRNP40, SNRPB2, SNX18, SNX5, SOD2, SPCS2, SPIB, SRF, SRI, SRM, SRP19, SRP68, SRP9, SSB, SSH2, SSR2, SSRP1, STARD8, STC2, STIP1, STK17B, STK3, STOML2, STT3B, STX4, STX5, SUB1, SUPV3L1, SURF4, SURF6, SUZ12, SYNJ2BP, SYNPO2L, SYPL2, TAGLN, TALDO1, TAMALIN, TANGO2, TARDBP, TAX1BP3, TES, TFDP1, TGFB2, THBS2, THOC6, THOC7, THY1, TIA1, TIMM13, TIMM17A, TIMM50, TIMM8A, TIPE3, TIPIN, TLK1, TM7SF2, TMED1, TMED2, TMED3, TMED5, TMED9, TMEM120B, TMEM183A, TMEM214, TMEM41B, TMEM70, TMOD3, TMT1A, TMX1, TNNI2, TOMM40, TOMM70, TOP1, TP53, TP53RK, TPM4, TRAM1, TRAM2, TRIT1, TRMT2A, TRMT6, TRNAU1AP, TRUB1, TSFM, TSPYL4, TTC22, TTC31, TTF1, TUFM, TXNDC12, TXNDC5, TXNL4A, TYMS, UAP1L1, UBA5, UBA7, UBE2L3, UBE2NL, UCHL3, UFC1, UGDH, UGGT1, UGT2B10, UMPS, UNC45B, UNG, UROD, USP1, USP10, USP14, USP16, USP37, UTP15, UTP3, VBP1, VEGFC, VKORC1L1, VMP1, VPS25, WDR12, WDR18, WDR3, WDR36, WDR43, WDR55, WNT5B, XBP1, YIF1A, YKT6, ZBTB4, ZC3H15, ZC3HC1, ZDHHC6, ZMPSTE24, ZMYND19, ZNF106, ZNF185, ZNF346
